Source: Rummagene, which extracts columns of genes from supplementary tables. Genes are given as human symbols even where the study used another organism, and not in the table's order.

Genes (6): APC, DPYSL2, MAP1B, MAP2, MBP, NCAM1
Column: IJAD2011-479249.nxml--Structural_proteins
Caption: metabolic proteins [3], cytoskeletal proteins [4], and transduction [5] and transcription factors [6] (see **Table 1**)  GSK-3 substratesTauMAP1BMAP2NCAMNeurofilamentsCRMP2DyneinDynamin-like proteinMBPAPCKinesin light chain

Paper: PMC3100567
